Gene lists read by software from the paper's tables and supplementary files (Rummagene). Names were converted to human gene symbols, whatever the organism studied; row order is not kept.

Genes (34): CD274, CD34, CCR6, CXCR3, KLRB1, CD244, CD24, CCR7, FAS, CD27, CD4, CR2, CD38, IL7R, CCR5, PECAM1, ENTPD1, CXCR5, IL3RA, CD5, CD8A, NCAM1, CCR4, CCR10, THBD, CD19, CD2, FCGR1A, NT5E, KLRK1, NCR3, B3GAT1, NCR1, CD28
Column: ncomms13850-s2.xlsx-suppl_table_2_MFI-Protein
Caption: Supplementary Data 1An Excel spreadsheet with all "ACE" values from the structured equation modeling of immune trait values. Table 1 is the CSF (subset frequency) traits; table 2 is the SPEL (surface protein expression) traits. The best model, ACE, and 95% CI are given in columns. The last column has a rough summary category for each trait

Paper: PMC5227062
